Gene lists read by software from the paper's tables and supplementary files (Rummagene). Names were converted to human gene symbols, whatever the organism studied; row order is not kept.

Genes (12): ACSL4, ALOXE3, DKK1, FTH1, GLS2, GPX4, IREB2, SLC1A5, SLC7A11, STAT3, TBL1XR1, TXNRD1
Column: jpm-13-00719.nxml--Gene
Caption: this pathway could be crucial in identifying potential therapeutic interventions and enhancing treatment efficacy (**Table 1**)  Role of microRNA in the modulation of FerropotosisGPX4SLC7A11TBLR1FTH1IREB2STAT3TXNRD1ACSL4Transferrin (TF)SLC1A5DKK1GLS2ALOXE3

Paper: PMC10221902
